Source: Rummagene, which extracts columns of genes from supplementary tables. Genes are given as human symbols even where the study used another organism, and not in the table's order.

Genes (17): MYC, CEBPB, JUN, TCF3, TBP, MYB, SRF, USF1, ETS1, MAFK, MAX, BHLHE40, MYOD1, GATA1, JUND, MYOG, FOSL1
Column: 1471-2105-14-108-S3.xls-Sheet1-TF
Caption: by the Encyclopedia of DNA Elements (ENCODE) project [44] from the UCSC Genome Browser [**3**]  Additional file 3Summary of 38 mouse ChIP-seq experiments. Each row shows the track name in the UCSC Genome Browser, cell type, target TF, number of peak sequences as well as the minimum, maximum, mean and standard deviation of peak sequence length  Click here for file

Paper: PMC3747862
